Paper: PMC12040272
Gene lists read by software from the paper's tables and supplementary files (Rummagene). Names were converted to human gene symbols, whatever the organism studied; row order is not kept.

Column: pbio.3003115.s009.xlsx-WA1_bands_AGMsearch-Gene_Symbol
Genes (107): ACTN1, HSP90B1, MYH14, H4C13, KRT8, MYO1D, HNRNPUL1, HNRNPH2, ATP5F1B, ENO3, ALB, HSPA8, AP2A2, CSN1S1, TUBB6, UQCRC1, SFPQ, NUCLEOLIN, MYO6, CTNND1, CORO1C, ACTB, GANAB, SRRT, KRT10, LARP1, EEF2, DDX21, KRT1, TUBB, MOV10, DPEP1, SSB, MYH9, SRBD1, EEF1A1, POLDIP3, AP2B1, HSPH1, KRT2, HSPA5, FLOT1, HSP90AB1, MYO1C, TUBB3, PPL, ITGB1, MCM6, SF3B3, PLEC, ADAR, SND1, UPF1, MVP, ATP4A, CLTC, LSG1, DAB2, DBN1, YBX1, MTHFD1, MYO1B, LONP1, FXR2, VIM, KRT5, HKDC1, HADHB, GFAP, HIP1, SPTAN1, ACTN4, FLOT2, FLNC, EIF4A1, PDIA6, KRT18, TUBB1, SAMM50, GART, KPNB1, KRT9, ACTR3, AP2A1, CLTCL1, FCHO2, CTNNA1, EEF1G, EPHB2, ILF3, NPEPPS, SERPINH1, DDB1, PRPF6, EEF1A2, LIMA1, HNRNPU, ENO1, HSPA4, ACTA1, EFTUD2, ST13, COPG1, MYH10, YBX3, AHNAK, TUBA1A

Column: pbio.3003115.s009.xlsx-Delta_bands_AGMsearch-Gene_Symbol
Genes (73): CORO1C, HNRNPUL1, NUP98, ACTN1, HSPA8, CLTC, SFPQ, TOP1, MYO1C, GFAP, KRT9, EEF2, VCP, HSPH1, TUBB1, ALB, AP2A2, FLOT1, EPS15, ACTB, HSPA4, MYO1B, ENO1, DBN1, SND1, KRT2, KRT8, VIM, MVP, MYH9, EEF1A2, DAB2, PSMD2, NPEPPS, MYH10, ACTA1, KRT76, HSP90B1, CLTCL1, MYO1D, YBX3, DPEP1, HNRNPH2, USP10, PPL, KRT18, KRT5, LSG1, ENO3, ACTR3, TUBB3, AP2A1, HNRNPU, PLEC, SERPINH1, NUCLEOLIN, KRT10, KRT1, TUBA1B, MOV10, YBX1, HKDC1, PMPCB, MYO1E, GANAB, FLOT2, HADHB, TUBA1A, MICAL3, SSB, ACTN4, SPTAN1, AP2B1

Column: pbio.3003115.s009.xlsx-Mock_bands_AGMsearch-Gene_Symbol
Genes (65): ALB, SND1, CORO1C, KRT8, KRT1, VIM, ACTN4, MYO1C, AP2A1, ACTB, DAB2, SFPQ, PSMD2, HADHB, MYO6, CD2BP2, HSP90AB1, EPS15, WASHC5, TUBB1, VCP, PLEC, TUBA1A, DPEP1, IMMT, ENO1, MYH9, SPTAN1, HSPA4, KPNB1, KRT2, CLTC, TUBB3, MYO1D, AP2A2, RABEP1, MYH10, FKBP15, ACTA1, MVP, AP2B1, CLTCL1, LIMA1, NUCLEOLIN, CTNND1, PPL, HSP90B1, DBN1, EEF1A2, NUP98, LONP1, KRT76, HNRNPH2, KRT18, HKDC1, MYO1B, HNRNPU, ZC3H7B, ENO3, CSE1L, HIP1, AP1B1, EEF2, MYO19, ACTN1
